Paper: PMC3494744
Source: Rummagene, which extracts columns of genes from supplementary tables. Genes are given as human symbols even where the study used another organism, and not in the table's order.

Column: NIHMS389431-supplement-1.docx-1-Gene
Caption: To minimize confounding factors, matching was based on age, gender, race, and post-mortem-interval (PMI). **Supplementary Table 1**
Genes (9): GABRA3 HTR2C GRIA4 CYFIP2 GRIK2 KCNA1 GRIA3 FLNA GRIA2
